Source: Rummagene, which extracts columns of genes from supplementary tables. Genes are given as human symbols even where the study used another organism, and not in the table's order.

Genes (6): MRPL44 PIK3R6 TNFRSF21 USF1 VAMP3 VRK3
Column: nihms-1953665.nxml-TABLE_II-Gene; NIHMS1953665-supplement-11.docx-1-Gene; NIHMS1953665-supplement-11.docx-2-Gene; NIHMS1953665-supplement-11.docx-3-Gene

Paper: PMC10939893
